Paper: PMC5217004
Gene lists read by software from the paper's tables and supplementary files (Rummagene). Names were converted to human gene symbols, whatever the organism studied; row order is not kept.

Column: oncotarget-07-48107-s002.xlsx-Sheet1-Unnamed_0
Caption: differential methylation between LV-siR-HP1α and LV-NC. Detailed results of these genes were provided in **Supplementary File S1**
Genes (18): TSPY4, CREB3L1, KDM5D, RPS4Y2, STK38L, DDX3Y, STK11, SFRP1, HLA-G, INSR, WSCD2, SRY, TSPY2, LY75, ZNF528, SPOCK1, TNIP3, FANCC
